Paper: PMC3600181
Source: Rummagene, which extracts columns of genes from supplementary tables. Genes are given as human symbols even where the study used another organism, and not in the table's order.

Column: IJVM2013-412761.nxml--Gene_symbol
Caption: Primers were obtained from Applied Biosystems (Foster City, CA, USA), and are shown in **Table 2**  Real-time PCR primersICAM-1VCAM-1ITGB1IL-4INFGIL-10TGFB1
Genes (5): ICAM1 ITGB1 IL4 IL10 TGFB1
